Gene lists read by software from the paper's tables and supplementary files (Rummagene). Names were converted to human gene symbols, whatever the organism studied; row order is not kept.

Genes (19): A3GALT2, ANXA1, CASP1, CASP3, CASP4, CASP5, CASP8, CASP9, CCR5, CD4, CYCS, FPR2, NLRP3, OMP, PLAC8, ROMO1, SH3BGRL3, TMEM88, TXN
Column: 12035_2022_3124_MOESM1_ESM.docx-0-Gene; 12035_2022_Article_3124.nxml--Variable
Caption: be discriminative between controls and patients with neuropathic pain are summarized in Supplementary Table **2**  Supplementary file1 (DOCX 17 KB)

Paper: PMC9899164
